Paper: PMC12043716
Gene lists read by software from the paper's tables and supplementary files (Rummagene). Names were converted to human gene symbols, whatever the organism studied; row order is not kept.

Column: fped-13-1571495.nxml-Table_3-Gene
Genes (5): KCNQ1, CACNA1C, KCNJ2, KCNE1, KCNH2
